Paper: PMC12259560
Source: Rummagene, which extracts columns of genes from supplementary tables. Genes are given as human symbols even where the study used another organism, and not in the table's order.

Column: fcell-13-1527083.nxml-TABLE_1-Gene
Genes (46): ANO6, ANXA2, ATP8A1, ATP9A, CADPS, CADPS2, CHGA, CHGB, CPLX2, DBH, DDC, FARP1, MAOA, MAOB, MYO5A, PCSK1, PCSK1N, PCSK2, PFN2, PLCB2, PLCB3, PLCB4, RAB27A, RAB27B, RAB3A, RAB3B, RAB3C, RAB3D, SCAMP1, SCG2, SCG3, SCG5, SLC18A1, SLC18A2, SMPD1, SNAP25, STX1A, STX3, STXBP1, SV2A, SYT1, SYT2, SYT7, SYTL4, TH, VAMP2
